Source: Rummagene, which extracts columns of genes from supplementary tables. Genes are given as human symbols even where the study used another organism, and not in the table's order.

Genes (7): PAX8, MME, CDKN2A, TP53, GATA3, WT1, TTF1
Column: bb-2025-12993.nxml-Table_5-Unnamed_0

Paper: PMC12710614
